Paper: PMC9072436
Gene lists read by software from the paper's tables and supplementary files (Rummagene). Names were converted to human gene symbols, whatever the organism studied; row order is not kept.

Column: 41467_2022_30196_MOESM8_ESM.xlsx-Supplementary_data_5-Supplementary_Data_5_Cas9_sgRNA_sequences_and_source; 41467_2022_30196_MOESM15_ESM.xlsx-Fig_3e-symbol; 41467_2022_30196_MOESM15_ESM.xlsx-Supplementary_Fig_1e-symbol; 41467_2022_30196_MOESM15_ESM.xlsx-Supplementary_Fig_1g-symbol; 41467_2022_30196_MOESM15_ESM.xlsx-Supplementary_Fig_1h-symbol; and 1 more
Caption: guide consistency metric was determined by training the random forest. The agreement metrics for **5**  Supplementary Data 5
Genes (594): DUSP7, ASF1B, DNAH6, GALNT2, CASP3, PPP6R2, UBE2B, ZNF423, NRAS, GK2, PRDM7, KCNA10, TYRO3, PCSK6, VNN2, AURKB, ARSA, ST6GAL2, AHCY, ACSM4, MAX, ZBTB22, UQCRC1, NEK5, TRPM6, CARM1, BCL2L1, YWHAQ, P2RY14, GDPD2, A3GALT2, DUSP18, ASF1A, HDAC2, RPS6KA3, PLA2G2F, ACTRT1, OTX1, CDKL5, PRSS3, ATP6V1G3, TLK1, YWHAH, AWAT1, SNRNP200, TUBB4B, CALM3, RANBP2, ABTB2, GH2, STAG2, RANBP9, CASP6, TMPRSS13, MAPK1, GXYLT2, DUSP2, PLK2, EIF4A1, CIB2, PNLIPRP2, FUT3, AADACL3, UNCX, SMC1A, OPRM1, PAX4, RNF20, GLB1, UBE2E2, PPP2CB, CETN1, ATP10D, CAPNS2, RNASE3, NPFFR2, ACVR2A, TRIM46, SOX14, AWAT2, CDK4, PFKM, BMPR1A, CABP2, LNPEP, G6PC2, CMA1, NPY2R, FOXE1, C1R, PRSS48, PRMT1, SMC1B, CPE, LIN28A, FUBP1, PACSIN3, NXT2, MAP3K10, GALNS, ASB2, MYH13, ACTL7B, UEVLD, TMPRSS11A, INSR, CRAT, PPIL2, EFTUD2, MYCL, KCNA2, SGMS2, KCNS3, NPM1, PAFAH1B1, MYH2, ACVR1B, MYBL2, TENM3, ARIH2, LYZL4, PRLHR, RHOQ, GZMK, TARS2, SULT2A1, PRSS33, GSPT1, CTDSPL, CABP5, BTBD6, MAP3K9, MOGAT1, PTP4A2, POC1A, PAX1, PLA2G2D, HEXB, NAA11, GSPT2, TIMM17A, HAS1, TGFB2, COPZ2, RXRA, GPX6, GALNT4, KAT7, ELOVL2, B3GALNT1, ATP4B, ADAM18, ACTRT2, MMP27, EIF2S3, ADAM20, KDM3A, FBLN5, KLK12, SEPHS1, DNM2, TTLL1, VPS4B, CPT1A, FOXA1, FOXR2, MARK2, GALNT9, ABTB3, ATP10B, ANPEP, ALK, HBS1L, PRSS2, KAT5, HTR1A, USP13, FOXR1, DUSP14, KCNC2, CDK2, G6PC1, TMPRSS3, NAPA, HAS3, PRSS58, STAG1, VSX2, ITK, PDE6G, PARP3, NR2E1, FOXC2, ERAP2, CCL11, UBE2E3, PRSS21, RPS6KA1, MPP7, PRKX, RNF111, TSSK4, ATP2A2, ACVR2B, PPIL1, PLXNB1, MAP2K1, DUSP9, UBE2D3, ARAF, PRSS41, PLK5, NEDD8, RNF133, CCL18, YBX1, SMARCA2, MCCC1, PRSS38, GLB1L3, UBA52, PNPLA5, EFNB2, LOXL3, ACSL1, DDX19A, ASB9, NR2F2, TMPRSS11B, NPBWR2, TGM6, BRD2, PIP5K1C, CCKAR, KATNAL2, GPR50, VARS1, TRA2B, B3GALT5, SULT1C3, RPL22L1, MAP2K4, TGFB3, TENM2, SMARCA4, UBA7, GDPD4, MAPK4, UBE2E1, USP5, BMP1, CASP5, LYZL6, HTR1E, TRIM36, BIRC3, CCL8, SCART1, CCL16, C1S, MTMR8, RAB40A, TSSK2, BTD, UBA1, ADRA1A, BRAF, KAT8, TINAG, CEACAM8, PFKFB3, LIPI, PRB4, EGR2, RAF1, PNPLA3, VPS4A, BCL2L2, MAP2K2, SSTR4, PDE6H, LYZL1, USP26, EPB42, CELA2B, PNPLA2, FUT4, ITPKA, LOX, AADACL4, BCLAF1, CAPNS1, P2RY13, PNMA6E, RNF40, MC2R, KCNC4, MYH7, STS, TLL1, ITPKB, CEACAM4, PPP1R14C, PARP1, RXRB, GPATCH2L, CNBD1, LALBA, PNMA6F, KDM3B, PRKCE, PACSIN1, NEK3, TMPRSS5, LIPF, PTP4A1, ARSD, BMX, ADAMTS1, GRM6, TLK2, CCKBR, ARF5, TPSG1, ETNPPL, PCGF5, HNRNPK, KCNA1, UBE2D4, ACSM2A, CSHL1, KCTD6, KLK6, STT3A, EP300, ENPP3, ARIH1, ARK2C, RNF128, IGF1R, BAP1, KCNB2, TUBB8B, MAPK6, KHSRP, GLT6D1, BTBD2, CREBBP, MYLK4, ST6GAL1, PRKCI, PPP1R14B, ACSM2B, HAO1, XIAP, HDAC1, ELANE, GH1, MTMR7, KCNS2, CLCA4, BRD4, HAO2, YWHAZ, ATP2C1, MPP4, CELA3B, YWHAE, DUSP5, PHYKPL, TRPM7, EFEMP1, AURKA, KCTD8, GXYLT1, EIF2S3B, CHAT, EFNB3, TARS1, PLXNA3, NAA10, NAPB, DGAT2L6, PLXNA4, DNAH3, RPS6KB1, LDHC, GK3, MC3R, PCSK2, MBOAT1, NPFFR1, NXT1, PNLIPRP1, HNRNPA1, MARK3, CDK6, LIN28B, TIMM17B, YWHAB, HRAS, GZMH, HEXA, GRM7, UBE2A, INSRR, ELOVL5, FOXD2, ADAM9, DMXL2, LONP1, POC1B, CIB3, PPIE, CEL, ADAM32, TBC1D15, MTNR1B, ASB13, CDK1, GPATCH2, CELA2A, ZFAND4, HNRNPA2B1, FUT7, ARID1A, MYH6, DAPK2, UBA6, AEBP1, TSSK6, AZU1, PACSIN2, ACSM6, CELA3A, CDKL4, PLA2G2A, DUSP6, DMXL1, AHCYL1, GPX5, SGK2, TGM7, MYH1, ATP6V1G2, KLHL32, GALNT17, ZBTB9, PLA2G5, KCNG2, PARP2, KCNV1, MMP20, PLA1A, PPP6R1, KLK8, ZNF521, ARF4, CES1, CTDSP2, LVRN, RFX6, PNLIP, INMT, KCNV2, RNASE8, KLHL14, GRM8, USP29, HIPK2, AXL, ACSL5, SEPHS2, SOX3, STT3B, TSSK3, EEF2, GRM1, DUSP4, OTX2, TRPM1, GRM3, MCL1, CASP4, UBE2D2, RANBP10, ARSG, PRKG2, VARS2, GAK, CALM2, THRAP3, CELA1, MAPK8IP2, ASCC3, NR2F1, MYH4, ENPP5, TXK, HTR5A, KCNA5, KCTD12, ACTL9, YWHAG, GCNT4, AP2M1, TLL2, RPL22, RAX, RNF150, ATP1B4, CCL13, TINAGL1, PCBP2, KCNG3, EIF4A3, ENPP6, RAC1, MAPK8IP1, MAPK3, TBC1D17, TMPRSS11F, CSNK1A1, FGFR2, PLK1, TTLL9, ASB14, KLHL13, PRDM9, ADAM30, NEK1, LDHAL6A, KRAS, ATP11A, HIPK1, PROP1, PHF21B, SRY, ARID1B, PPP2CA, SGMS1, DUSP1, CD163, TRA2A, PRSS22, MBOAT2, PFKL, LONP2, PFKFB4, PALS1, LIPN, PPIH, PHF21A, DNM1L, BTK, NNMT, MYH8, TRPM3, EGR4, ATP11C, TENM1, PCCA, PMPCB, COPZ1, ADAM29, PRSS37, TUBB, ADAMTS9, GCNT2, CALM1, GPR171, RFX4, ENPP2, KCNA3, FGFR3, FUT9, FOXE3, FUT6, KCTD21, UCHL5, RAB40B, PRB1, CLCA1, PLA2G2E, PIP5K1A, MYC, PCGF3, ACTL7A, VNN1, MED12, TENM4, ADAM21, RAX2, LOXL4

Column: 41467_2022_30196_MOESM15_ESM.xlsx-Fig_3a-symbol; 41467_2022_30196_MOESM9_ESM.xlsx-Supplementary_data_6-Unnamed_1; 41467_2022_30196_MOESM9_ESM.xlsx-Supplementary_data_6-Unnamed_2; 41467_2022_30196_MOESM11_ESM.xlsx-Supplementary_data_8-Unnamed_1; 41467_2022_30196_MOESM11_ESM.xlsx-Supplementary_data_8-Unnamed_2
Caption: Supplementary Data 6
Genes (595): POC1B, NR2F2, TXK, PRDM9, MYH13, PRKCI, CETN1, RHOQ, PDE6H, GCNT4, PTP4A2, CDK2, BTK, MARK3, SMC1B, TSSK3, PLA2G2D, ADRA1A, DUSP9, VNN2, KRAS, RXRA, PRKX, FUT3, ENPP3, PACSIN3, MYH1, FGFR3, ACSM2B, TRIM46, ASCC3, SMC1A, PMPCB, LIPI, PRSS48, NPM1, ERAP2, MED12, AWAT1, PIP5K1A, VNN1, ASF1B, RNF133, OTX2, LDHAL6A, ST6GAL2, PFKM, DNM2, EFTUD2, PLXNA4, TSSK4, GAK, PRSS37, NAA11, BRD2, SNRNP200, KCNG3, OTX1, SULT2A1, ACTL7B, ARID1B, AHCYL1, COPZ1, CTDSPL, MAP3K10, TMPRSS11A, ARK2C, RPS6KA1, ATP6V1G3, SMARCA2, ARIH1, ASB2, FOXA1, PPIE, BTD, TGFB2, MCCC1, TUBB8B, STAG1, GPATCH2L, YBX1, DMXL2, EFNB3, IGF1R, SSTR4, CELA1, ENPP6, PAX1, MYLK4, BCLAF1, DNAH3, FOXE3, BCL2L2, UBE2D2, RAB40A, KLK12, YWHAQ, RAX, TRA2A, DUSP5, BRD4, PRSS3, USP29, GRM6, PAFAH1B1, COPZ2, XIAP, TPSG1, ITK, UBE2D3, CAPNS1, MAP2K1, ARAF, PLA2G2F, PFKFB4, TLL2, PPP2CA, TMPRSS11F, NPFFR2, PRSS21, RAC1, INSRR, PHYKPL, ATP4B, HAO1, MYH4, UBE2A, EIF2S3, MYC, KCNV1, HTR5A, GALNS, HDAC2, NRAS, NXT1, USP13, ACVR1B, EIF4A3, BAP1, STAG2, ACTL7A, PALS1, PACSIN1, PTP4A1, CDK4, TUBB4B, SRY, ZBTB22, GRM1, CREBBP, CEACAM8, ACVR2A, GLB1, TLK2, PPP1R14B, MBOAT1, KDM3B, PPIL1, YWHAZ, UNCX, UBA6, GSPT1, CASP4, PCGF3, GPR171, ADAMTS9, CCL8, PARP3, AXL, KCNV2, BMX, MAPK8IP2, GXYLT1, TMPRSS3, AEBP1, EPB42, PAX4, PNLIP, TENM3, MMP20, HAS1, RAB40B, PCSK6, UBE2D4, PFKL, RFX6, TMPRSS13, KCTD8, ACTL9, CPE, VPS4B, CCKBR, TENM4, ITPKB, KCNA1, TGM7, DUSP14, TSSK2, CCL18, EGR2, KCNB2, TTLL1, PRSS41, GALNT17, VPS4A, LONP2, G6PC2, NR2F1, USP26, ACSL1, KCNS2, MAPK8IP1, C1S, GSPT2, FUT9, PROP1, LOXL4, FUT4, LIN28B, VARS2, A3GALT2, BMP1, RPL22L1, ST6GAL1, MAX, RNASE3, NEDD8, CELA3B, TGM6, UBE2B, GALNT2, ELANE, GPATCH2, BMPR1A, HTR1A, CAPNS2, CASP3, ASF1A, GDPD2, BIRC3, ATP11A, CALM1, C1R, KCNS3, RXRB, SEPHS1, NPFFR1, ATP2C1, DMXL1, HEXB, GK3, GXYLT2, ATP11C, CELA3A, EGR4, FUBP1, CEACAM4, ARF4, MYH7, CIB3, SGK2, FOXD2, TIMM17A, SEPHS2, NPY2R, BTBD6, HNRNPA2B1, KCNC4, PRKG2, MAP2K2, ADAM32, CDK6, PHF21B, USP5, PNPLA3, SGMS1, LALBA, MOGAT1, KCTD12, TARS1, PARP1, ATP2A2, DUSP7, PRB4, KCNC2, ARF5, GH2, MC2R, TBC1D15, PRSS22, MYH6, EFEMP1, ENPP2, HIPK1, UBE2E2, ACTRT2, ACSM6, GPX5, PARP2, MAPK1, GRM8, TRPM3, CALM2, CIB2, INSR, TBC1D17, GRM3, LVRN, YWHAG, RPS6KB1, DUSP4, KLK8, SMARCA4, CSNK1A1, INMT, ADAM29, PRDM7, TRPM7, NAPB, PRLHR, ZFAND4, MAP2K4, AHCY, HEXA, KLK6, KHSRP, AURKA, DUSP18, PACSIN2, UQCRC1, ACVR2B, UBA7, UBE2E1, PIP5K1C, P2RY13, HTR1E, RPL22, PRSS2, MTMR8, HNRNPA1, CCL16, SGMS2, CLCA4, TENM1, RAX2, SOX14, ATP6V1G2, TMPRSS5, HRAS, PLK5, CELA2B, TRPM1, OPRM1, ELOVL2, DUSP6, THRAP3, LYZL1, MMP27, ACTRT1, CD163, LONP1, PRSS33, LYZL6, TIMM17B, HAS3, CELA2A, UEVLD, UBA52, KATNAL2, PDE6G, ARIH2, ATP10D, ABTB2, BTBD2, PFKFB3, PLXNB1, NXT2, CHAT, TINAG, EP300, TTLL9, TUBB, PRKCE, PCSK2, YWHAB, SCART1, UBE2E3, CABP2, ADAM9, PRB1, KLHL14, BCL2L1, HNRNPK, PLA2G2A, FBLN5, RNF40, GZMK, MC3R, PPP1R14C, DGAT2L6, NEK3, PPP6R2, DUSP1, EFNB2, G6PC1, AP2M1, ABTB3, LOX, B3GALT5, ARID1A, SULT1C3, PNLIPRP1, FOXC2, CES1, HBS1L, GALNT9, ACSM2A, LIPF, KCNA3, GDPD4, PRMT1, EEF2, UBA1, CDKL5, FOXE1, HIPK2, NEK5, CABP5, PNMA6E, HDAC1, TYRO3, MAPK3, RAF1, BRAF, KCTD6, MTMR7, MYBL2, GRM7, GPR50, PPIH, PHF21A, ARSG, UCHL5, ASB13, TGFB3, TRIM36, CASP5, RNF128, AWAT2, ZNF521, GH1, CARM1, DUSP2, RNF111, FUT6, RFX4, CNBD1, CTDSP2, PRSS58, YWHAE, YWHAH, CMA1, ADAM20, FOXR2, KCNA2, DNAH6, MAPK4, ITPKA, ALK, KAT5, PPP1R12C, GZMH, PNMA6F, ADAMTS1, PLA1A, DAPK2, LIN28A, CRAT, AADACL3, VSX2, CALM3, EIF2S3B, PLK2, ADAM30, FGFR2, ANPEP, CASP6, MAP3K9, NPBWR2, ATP1B4, MYH2, KDM3A, STT3A, P2RY14, CDKL4, PRSS38, TLL1, LDHC, VARS1, ACSM4, LIPN, MYCL, NEK1, MTNR1B, TSSK6, NR2E1, PLK1, KCNA5, NAA10, ASB9, ADAM18, PNPLA5, NAPA, ATP10B, PPIL2, CCL11, ZNF423, PCGF5, GLT6D1, PCBP2, RNF20, TRPM6, KCNG2, MAPK6, CEL, TMPRSS11B, AZU1, FOXR1, MPP7, TLK1, KCTD21, CDK1, AADACL4, ARSD, NNMT, PLA2G5, GALNT4, ADAM21, KAT8, TARS2, EIF4A1, MCL1, TINAGL1, TRA2B, LYZL4, SOX3, PNPLA2, PPP6R1, MARK2, ARSA, HAO2, B3GALNT1, CCL13, ZBTB9, ENPP5, KAT7, FUT7, CLCA1, KCNA10, CPT1A, RPS6KA3, GCNT2, ACSL5, GLB1L3, ASB14, PLA2G2E, GK2, MPP4, ELOVL5, RNASE8, RANBP10, PNLIPRP2, STS, DNM1L, LOXL3, RANBP2, LNPEP, POC1A, CCKAR, KLHL13, PLXNA3, GPX6, PPP2CB, DDX19A, AURKB, CSHL1, MYH8, KLHL32, RANBP9, RNF150, ETNPPL, PCCA, MBOAT2, TENM2, STT3B

Column: 41467_2022_30196_MOESM15_ESM.xlsx-Supplementary_Fig_1f-symbol
Genes (593): TMPRSS11F, NPBWR2, CASP5, SNRNP200, ADAM9, HNRNPA1, GZMH, UBA6, UBE2B, RNF40, STT3A, TENM3, GALNT17, POC1B, TTLL1, STS, LONP1, B3GALNT1, SULT1C3, GALNT2, ADRA1A, CEACAM4, MYC, TMPRSS11A, TRPM7, MAP3K9, RANBP2, DNAH6, PPIL2, PLA2G2E, PHF21A, MARK3, PAX1, KLK6, B3GALT5, COPZ1, HAS3, FOXE1, PCSK2, ADAMTS9, EEF2, UBE2A, MYLK4, UBA1, BAP1, RFX4, PCBP2, AADACL3, DUSP14, ALK, ZBTB9, PNMA6F, PARP2, SEPHS2, DMXL1, TLL2, BIRC3, CPE, MMP20, BTK, PALS1, PLA2G5, ELOVL5, PFKFB4, STAG2, MYH4, BRAF, PLXNA3, CELA2B, USP5, SMARCA4, LIPI, ANPEP, HNRNPK, ACSM6, TENM4, FBLN5, PCGF3, PLA2G2A, RNF150, FOXR1, PACSIN1, BRD2, MOGAT1, GRM1, CELA2A, PACSIN2, PROP1, ZBTB22, PPP1R14C, RPS6KA3, RANBP10, PLK2, ENPP2, ARK2C, KCNA10, ACVR1B, CCKAR, KCNA1, UQCRC1, YWHAE, PMPCB, ENPP6, CCL16, NRAS, RPL22, PHF21B, PNPLA2, TRA2A, ATP2C1, KCNA2, PFKM, ASB13, ZNF521, PRSS22, GPR171, PRKCE, TPSG1, UBA7, KAT7, LIPN, DMXL2, TINAG, HIPK2, ACVR2B, EFEMP1, ACSM2B, PCSK6, TSSK6, SCART1, CDKL5, OTX2, NEK5, GCNT2, KLHL32, PLA2G2F, CASP3, PNPLA3, BTD, BMPR1A, ASF1B, PNLIPRP1, MC3R, KCNV2, BCL2L2, BMP1, PPIH, AHCYL1, EIF4A3, MMP27, CEL, DDX19A, CAPNS2, MPP4, ITK, OTX1, CDKL4, CCL8, GLT6D1, TMPRSS3, DUSP18, MBOAT2, LVRN, LDHC, MAP2K1, CSNK1A1, NPY2R, CDK4, RFX6, VARS2, FUT7, PRSS2, KCTD6, NNMT, PLA2G2D, UBE2D2, KRAS, ATP2A2, GDPD4, CRAT, PRSS58, PRDM9, DUSP7, RNF20, ATP1B4, CELA1, AP2M1, CTDSPL, P2RY14, TBC1D15, ELOVL2, PRDM7, MAPK1, NAPB, TARS2, ACTL7A, KCTD12, MYBL2, SGMS1, GH2, KCNB2, EP300, LOX, CAPNS1, OPRM1, BCLAF1, AHCY, ASB14, CALM1, PRSS48, RHOQ, PPIL1, MYCL, CD163, DUSP4, ELANE, VARS1, PLK5, GRM6, CMA1, DNAH3, EGR2, EGR4, TMPRSS5, VNN1, NPM1, ACSL5, PRB1, CDK1, ATP10B, ARSD, ADAMTS1, DGAT2L6, ACTRT1, LIN28B, TLK1, VNN2, TMPRSS13, UBE2E1, YWHAZ, RPS6KA1, MPP7, BTBD2, DNM1L, PRSS38, PRKCI, ADAM20, ERAP2, CTDSP2, MARK2, GRM7, HTR5A, RAB40B, GXYLT2, GK2, ARF4, COPZ2, MTMR8, KCNG3, INSRR, PLK1, GZMK, TBC1D17, PIP5K1A, MAP2K2, EFNB3, RNF133, MC2R, DAPK2, UBE2D3, ATP6V1G3, PPIE, TINAGL1, SMC1B, KCNS2, PCGF5, UBE2E3, KAT8, VPS4A, ATP4B, TLL1, HAO1, MAPK8IP2, TENM1, ASCC3, CASP4, YBX1, GPATCH2L, NEK3, PHYKPL, CPT1A, USP29, CHAT, STAG1, NPFFR2, CEACAM8, TGFB2, RAX2, SOX3, ACVR2A, RNASE3, RAC1, TIMM17B, PIP5K1C, GK3, PCCA, TRPM6, VPS4B, CLCA4, FUT6, HEXA, KCNA5, KCTD21, FOXR2, DNM2, RNF111, KAT5, ENPP3, KCNV1, THRAP3, MYH13, RAB40A, GXYLT1, KCNS3, TRPM3, PPP2CB, KLK12, LYZL6, HIPK1, GSPT2, MYH2, G6PC1, CETN1, GH1, NPFFR1, TRA2B, AADACL4, INSR, PNLIP, HTR1A, HBS1L, ARID1A, GDPD2, TGFB3, DUSP6, PPP6R2, CNBD1, GRM3, KLHL13, CIB3, CASP6, ADAM18, HAS1, CDK2, EFNB2, HNRNPA2B1, ARAF, TUBB8B, CREBBP, FOXC2, ITPKB, LALBA, GLB1L3, PNMA6E, CES1, CSHL1, ARIH2, PPP6R1, CCKBR, UCHL5, KLHL14, ETNPPL, TARS1, KATNAL2, STT3B, TTLL9, AWAT1, LDHAL6A, AURKB, RXRB, EPB42, NR2E1, XIAP, SEPHS1, KCNC2, PPP1R14B, GPATCH2, ABTB3, MYH1, EIF4A1, KCNG2, ARSG, PLXNA4, FUBP1, SMC1A, FUT9, HDAC2, EFTUD2, KCTD8, TXK, MAP3K10, FUT4, NR2F1, PNPLA5, A3GALT2, EIF2S3, TIMM17A, KHSRP, EIF2S3B, DUSP9, GRM8, CELA3A, CELA3B, SSTR4, BMX, VSX2, NEK1, CALM2, CARM1, P2RY13, MAPK4, UBE2E2, MAX, PNLIPRP2, PPP2CA, AXL, RANBP9, ACTL7B, MYH8, NXT2, MAPK3, UBE2D4, ST6GAL2, PAFAH1B1, ARF5, CCL13, USP26, LOXL3, TYRO3, SGMS2, ADAM32, DUSP2, FOXD2, TUBB, KDM3B, AURKA, TSSK4, BCL2L1, MBOAT1, TSSK2, CDK6, MED12, UBA52, PRSS21, PARP1, HTR1E, INMT, PDE6G, CCL11, PRKG2, MTNR1B, PRB4, NEDD8, CIB2, DUSP1, LONP2, SULT2A1, ACTL9, YWHAQ, HAO2, RAX, GALNT4, PTP4A2, AWAT2, MCL1, SMARCA2, PACSIN3, ACSM4, TRIM46, CCL18, FUT3, ATP11C, AEBP1, MYH7, ADAM21, GALNT9, HDAC1, LIN28A, DUSP5, POC1A, MYH6, PFKL, C1R, FGFR2, IGF1R, LYZL1, RAF1, HEXB, NAPA, PAX4, FGFR3, MCCC1, ARID1B, LOXL4, CABP5, GSPT1, CABP2, NAA11, ASB2, MAPK8IP1, TENM2, LIPF, GALNS, PDE6H, ACSL1, ENPP5, ST6GAL1, BRD4, KDM3A, PRMT1, FOXE3, RPL22L1, G6PC2, ZNF423, SGK2, YWHAH, MAPK6, ASB9, ARSA, MTMR7, TGM6, ADAM30, ASF1A, ACSM2A, YWHAG, CLCA1, PTP4A1, PRSS41, YWHAB, GPX6, UNCX, CALM3, KCNC4, NXT1, TRPM1, PRSS3, MAP2K4, RNASE8, RPS6KB1, LYZL4, PRSS37, ZFAND4, TRIM36, PRKX, PLA1A, PRLHR, PRSS33, ARIH1, C1S, ATP6V1G2, TGM7, KLK8, TMPRSS11B, ITPKA, FOXA1, NAA10, ABTB2, KCNA3, LNPEP, RNF128, TUBB4B, AZU1, USP13, GPX5, GCNT4, NR2F2, BTBD6, TLK2, ACTRT2, ATP10D, PLXNB1, UEVLD, SRY, SOX14, ATP11A, PARP3, GLB1, GPR50, TSSK3, PFKFB3, HRAS, ADAM29, RXRA

Column: 41467_2022_30196_MOESM15_ESM.xlsx-Supplementary_Fig_3b-Gene; 41467_2022_30196_MOESM15_ESM.xlsx-Supplementary_Fig_3c-symbol; 41467_2022_30196_MOESM4_ESM.xlsx-Supplementary_data_1-Supplementary_data_1_List_of_Pan-essential_genes
Caption: the overall quality of dual-knockout screens, we developed nine pooled dual CRISPR libraries targeting 6**1**  Supplementary Data 1
Genes (41): RAC1, TARS1, ATP2A2, PPIL2, DNM2, VARS2, SNRNP200, UBA52, RNF40, EIF4A3, VARS1, EIF2S3, COPZ1, PPP2CA, NEDD8, DNM1L, EEF2, PRMT1, ARIH1, NAA10, AHCY, PAFAH1B1, LONP1, NPM1, HNRNPK, UQCRC1, NAPA, AURKB, TUBB, CDK1, UBA1, GSPT1, SMC1A, RNF20, PLK1, EFTUD2, KAT8, USP5, PMPCB, MED12, MYC

Column: 41467_2022_30196_MOESM15_ESM.xlsx-Supplementary_Fig_3d-symbol; 41467_2022_30196_MOESM5_ESM.xlsx-Supplementary_data_2-Supplementary_Data_2_List_of_non-essential_genes
Caption: a pair of paralogous genes leading to dependence on the remaining paralog (Supplementary Data **2**)  Supplementary Data 2
Genes (90): MC2R, LIN28A, PRSS38, PDE6H, TMPRSS11F, PRDM7, GH2, PLA2G2E, GPX6, GLT6D1, PNLIP, TGM6, MMP27, PNLIPRP1, OTX2, CABP2, HTR5A, CCKAR, LYZL1, NPFFR1, AWAT2, LALBA, GK2, ACTL9, KLK12, PRSS58, TMPRSS11A, VSX2, CELA3A, PLA2G2F, RAX, PRSS37, PAX1, MMP20, G6PC1, MTNR1B, PRSS41, TMPRSS11B, CELA2A, KCNA10, KCNB2, INSRR, DGAT2L6, CABP5, FOXE3, PAX4, GPR50, TSSK2, GPX5, LYZL6, FOXR1, CLCA1, CELA3B, PRB1, CHAT, ADAM18, RFX6, ADAM30, TRPM1, SSTR4, PROP1, CSHL1, RNASE8, ACTL7B, ACTRT1, USP29, ATP6V1G3, CNBD1, PNPLA5, SOX14, MC3R, PRLHR, ADAM20, RAX2, KCNV1, PNLIPRP2, FUT9, PRSS33, HTR1A, AWAT1, PRDM9, ACTL7A, USP26, GRM6, HAO1, PRB4, ATP4B, NR2E1, CETN1, EGR4

Column: 41467_2022_30196_MOESM15_ESM.xlsx-Supplementary_Fig_4a-symbol1; 41467_2022_30196_MOESM15_ESM.xlsx-Supplementary_Fig_4a-symbol2
Genes (21): ARID1A, ASF1B, RANBP10, ARF4, STAG1, ARF5, VPS4A, SMARCA4, STAG2, TRA2B, HDAC1, VPS4B, ASF1A, HDAC2, RANBP9, PPP1R12C, ARID1B, TRA2A, NXT2, SMARCA2, NXT1

Column: 41467_2022_30196_MOESM15_ESM.xlsx-Supplementary_Fig_4a-pair
Genes (20): VPS4A, RANBP9, ARID1B, NXT1, SMARCA2, HDAC1, STAG1, ARID1A, NXT2, VPS4B, STAG2, ASF1A, SMARCA4, ARF4, HDAC2, TRA2B, ARF5, ASF1B, RANBP10, TRA2A
